Paper: PMC10156018
Source: Rummagene, which extracts columns of genes from supplementary tables. Genes are given as human symbols even where the study used another organism, and not in the table's order.

Column: pone.0284777.s005.docx-2-Gene_Symbol
Caption: 52-week samples can be found in the data repository: https://doi.org/10.7910/DVN/KYSZH9 Appendix S1, S2, and **S5**  Randomization testing and top 20 pooled vs. control transcripts.(DOCX)  Click here for additional data file
Genes (20): PDE4A, S100A4, EFS, VSTM2A, RGP1, GABBR1, SCN4A, VEGFD, CA9, HS6ST1, SCML4, ABCA3, GPNMB, HTR7, CHRDL1, LAMA4, AQP5, FGF7, A4GALT, TRAK1
